Gene lists read by software from the paper's tables and supplementary files (Rummagene). Names were converted to human gene symbols, whatever the organism studied; row order is not kept.

Genes (8): AICDA, PIK3R1, BLM, NFKB2, LRBA, TRNT1, MAP3K14, PIK3CD
Column: 10875_2025_1897_MOESM1_ESM.pdf-1-Unnamed_20

Genes (15): STX11, SH2D1A, CD19, PIK3CD, LRBA, CTLA4, TNFRSF13B, NFKB1, ICOSLG, AICDA, JAK3, UNG, STAT3, RAG1, CARD11
Column: 10875_2025_1897_MOESM1_ESM.pdf-2-Unnamed_18

Paper: PMC12380919
